Gene lists read by software from the paper's tables and supplementary files (Rummagene). Names were converted to human gene symbols, whatever the organism studied; row order is not kept.

Genes (479): CORO1A CACNB2 TCL1A CEP164 SPINT2 GABARAPL1 MAN2B2 GZMH TEX261 RAB8A DNAJB1 KIF11 CD3E RSAD2 PPP2R5C CTSH SNED1 DIO3 ARHGAP32 NMI CCNB2 PRKCB FERMT2 IPCEF1 PSMB9 PSMB8 CEBPZ DDR2 DSG3 SNCA CD3G GRB10 IDO1 EML2 ABCG1 PARP4 APOBEC3C CST7 LILRA2 MFAP3L CLEC10A AGA TNFRSF4 CCL5 SH2D1A EPN2 EPHB1 IL32 ALPK3 TRAF1 KIAA0930 JCHAIN SMC4 TGFA P2RY10 PLPP3 PER2 GJB1 GSN KIF23 CEL CD1D GBP2 CD27 TMEM8B CNR1 TK1 GBP1 ITK KLRC3 FAS RAB11FIP3 STK10 IL23A KDELR3 CTRC MAP4K1 EVI2B PDE1B GZMA ATP2A3 ITGAL MAPKBP1 TRIM22 DLG5 ABTB2 PASK GADD45B VOPP1 ADORA1 PCLAF TOB2 NRGN CACNB1 PKLR ZBTB43 IL7 CCR6 CDH1 CDC20 MAN2A1 OPRM1 LTBP4 SLC1A5 SH2B3 CRYM CD3D WDR46 GZMB AKAP1 PRF1 QPRT RBP1 BTN3A3 IFI27 RHOB SMPDL3A ICOS APBA2 BTK IL15 NDRG2 DLGAP5 APOBEC3B CXCL9 CYFIP2 KIF21B CD7 HLA-DPB1 CDK1 ISG20 HMMR ARHGEF18 RAC2 NAT1 PTPRS CCL19 UBE2L6 CCL18 OAS2 ADCY2 HPCA BLK COL8A1 TKT UGT2B4 REXO5 LAT CDC42EP2 TTK IFIT3 PTPRU CD24 RAD17 CXCR4 GZMK HBEGF CTTN SLC6A11 LEF1 GRK1 SLC30A1 ITPKC MTERF4 RASGRP1 IL2RG XRCC3 DAZL FOXO3 LCK EGFL8 HAS1 IRF8 MSX2 PUDP CYP7B1 LIG1 SLC6A3 MOXD1 KCNA3 CDKN3 FUT5 ST8SIA1 NCAM2 IL2RB HLA-DOB PPP5C MARCKSL1 CSN3 PLCG2 DDX3Y CD160 TNFRSF14 PPP1R16B TBC1D31 HSD17B3 VLDLR CRYBG1 SPIB GREM1 RFC4 GAL CD6 AMPD1 MX2 BTN3A1 VAV1 UCN GNG7 TYMS PTPN7 PSMB10 STAT1 ENTPD1 SLC2A4 KAT5 FOXM1 SDC4 GPR65 WNT5A TNFRSF17 OSBPL3 SYNGR2 CEBPD CRTAM GPR19 ATN1 BIK ECE1 TUBA4A ZAP70 PEX5 TLX1 COLQ IL15RA MX1 BST2 FAH FCMR CRLF3 MAD2L1 RFX5 GAP43 DES DDIT3 SPEN CNTFR CNTRL TNFAIP8 CDC42EP4 ADCY6 BCL11A FSTL3 AASS PNOC XCL1 CSF2 P2RX5 GINS1 TRIP13 PIM2 TNFSF10 CYBA MS4A1 MCM2 DOP1B AVPR1A GPR18 AXL TRAT1 ST6GALNAC2 SASH3 CXCR6 CITED1 ENO3 APOBEC3G IL12RB2 SEL1L3 CD96 RRM2 ADAMDEC1 SKAP1 BIRC5 FKBP4 NMB CALD1 HES1 APOL1 ADAM28 TRAF3IP3 DKK4 CPVL EPAS1 PEMT HPGDS MICB SLAMF1 LECT2 ATP8A1 PTPN12 DUSP8 ELANE PGM5 NUP210 IL7R RAP2C MKI67 VAMP5 PER1 DYRK3 CCNA2 TPD52 SEMA4D SDC1 MMP9 CCR7 SLC28A2 PRKCZ ARHGDIB UBE2C CYP2D6 RPS6KA1 CDH15 PLA2G7 CD247 IDH2 CDC42BPA PLG CD79B RHOH HLA-F GPRC5A SNX17 YBX1 PTTG1 DNM1 CST1 CXCL10 SPPL2B CTSC RPL14 RTN1 RFTN1 CCL22 AR LEPROTL1 SERPINB3 ACAP1 GPA33 PRKCQ TBC1D9 FZD2 RPS4Y1 MYBL1 CASP1 AURKB TPX2 NDC80 EHBP1 CDC6 ZNRF4 FADS3 CR2 FUT7 SOX5 AKR1B10 RAD51 TBC1D8 MYH7 NKG7 SFRP1 AIM2 GCH1 BUB1B SP110 XYLB LGALS2 THAP3 STAT4 CD79A TOX EEA1 FUT2 THRA HOPX HIP1 CCNB1 BLVRA CD19 ISG15 CD38 MCM6 ZFYVE9 LTB FASN EGFR TNFSF11 CXCL11 SEPTIN6 CXCL13 BLNK MTTP GSTM5 CD48 CD8A TBKBP1 TPM3 PAPSS1 BAIAP2 PNMT CD40LG KIF14 PRODH2 PTPRCAP TNKS TRIM21 ADM CTNNA2 SSR4 VRK1 HPS5 PSME2 SERPINA3 PDK1 FADS1 SNTA1 COG5 ADCY7 LAMP3 BTN3A2 KLRG1 BIRC3 WDHD1 AURKA IRAG2 RERE IL2RA MAST2 MATK GPR171 GNLY JAK2 TRIM14 GATA3 PCNA ICAM3 SIT1 LY9 CD52 DNAH9 ZFP36L2 SLC38A3 CTSW RUNX3 COBL ITGA4 SLC25A1 SETD1A ARHGAP45 ATP4B TAP1 TOP2A ASH2L SLC39A8 APP POP5 SPOCK2 PLAAT4 GZMM LAG3 PDK3 CD72 NFKBIE CD2 KLRB1 IL27RA UBXN1 SLC27A2 ST3GAL4
Column: Table_3.csv--FeatureName
Caption: We used three machine algorithms to identify feature genes: SVM-RFE (**Supplementary Table 3**)  Click here for additional data file

Paper: PMC9311328
